Paper: PMC11466753
Gene lists read by software from the paper's tables and supplementary files (Rummagene). Names were converted to human gene symbols, whatever the organism studied; row order is not kept.

Column: Table2.xlsx-Table_S2D-Supplementary_Table_S2D_Table_S1_from_Rascio_et_al_2015_PMID_25925804_Genes_differentially_expressed_between_CAMR_and_control_PBMCs_Score_is_fold_change
Genes (42): ANKRD22, ATAT1, BATF2, BFSP1, BNC2, C1QA, C1QB, C2, CD38, COL13A1, CXCL9, DAGLA, DDX43, EBI3, EPSTI1, ETV7, FSTL3, GBP1, IFI27, IFI44, IFI44L, IFIT1, IFIT3, IFITM2, IFITM3, JUP, KIR2DL5A, LRRC61, LTF, LY6E, OAS2, OAS3, PARP9, PRSS23, SERPING1, SIGLEC1, SLC1A7, STAT1, USP18, XAF1, ZNF365, ZNF683

Column: Table2.xlsx-Table_S2E-Unnamed_1
Genes (40): A2M, ANPEP, ANXA2, APOA1, AZGP1, C3, C4A, C4B, CP, CUBN, DPEP1, EZR, GPRC5B, GPRC5C, HBB, HBD, HPX, HRG, IGK, IGL, IGLL1, IGLL5, IST1, LDHA, LDHAL6A, LDHB, MME, MSN, MUC1, PIGR, PODXL, PSCA, PZP, RDX, SERPINA1, SERPINA5, STOM, TF, TTR, UMOD

Column: Table5.xlsx-Table_S5b-Supplementary_Table_S5B_microRNAs_found_with_high_confidence_top_5_score_class_in_miRDIP_to_regulate_the_45_genes_found_in_cABMR_peripheral_blood_mononuclear_cells
Genes (40): ANKRD22, ATAT1, BATF2, BFSP1, BNC2, C1QA, C1QB, C2, CD38, COL13A1, CXCL9, DAGLA, DDX43, EBI3, EPSTI1, ETV7, FSTL3, GBP1, IFI27, IFI44, IFI44L, IFIT1, IFIT3, IFITM2, IFITM3, JUP, LRRC61, LTF, LY6E, OAS2, OAS3, PARP9, PRSS23, SERPING1, SIGLEC1, SLC1A7, STAT1, USP18, XAF1, ZNF365

Column: Table5.xlsx-Table_S5c-Supplementary_Table_S5C_microRNAs_found_with_high_confidence_top_5_score_class_in_miRDIP_to_regulate_the_46_proteins_found_in_cABMR_urinary_extracellular_vesicles
Genes (37): A2M, ANPEP, ANXA2, APOA1, AZGP1, C3, C4A, C4B, CP, CUBN, DPEP1, EZR, GPRC5B, GPRC5C, HBB, HBD, HPX, HRG, IGLL5, IST1, LDHA, LDHAL6A, LDHB, MME, MSN, MUC1, PIGR, PODXL, PSCA, PZP, RDX, SERPINA1, SERPINA5, STOM, TF, TTR, UMOD

Column: Table6.xlsx-Table_S6-Supplementary_Table_S6_List_of_LGALS1_and_Its_Experimentally_Validated_Interactors_in_the_Kidney_from_the_Integrated_Interactions_Database_IID
Genes (113): AAR2, ACO1, AGR2, ALCAM, ALDOA, ANG, ANXA11, ANXA2, APEX1, APOE, ARF4, ATP6AP2, BRD4, CALR, CD2, CD3E, CD4, CD44, CD6, CD8A, CDC42, CDHR5, CGAS, CHL1, CHMP4B, CHORDC1, CLNS1A, CRIP1, CYLD, DBN1, DCPS, DLST, DYRK1A, EFTUD2, EGFR, ESR2, FAS, FLNA, FLT1, FN1, FUBP1, GEMIN2, GOLT1B, GTF2I, HEPACAM2, HNRNPL, HRAS, HSPA5, ICAM2, ICOSLG, IGBP1, IL7R, ITGA3, ITGB1, KDR, LAMP1, LASP1, LGALS1, LGALS3, LGALS3BP, LIMA1, LINGO2, LMAN1, MCM2, MCM5, MYC, MYH9, MZF1, NEK7, NFKB1, NPM1, NTRK3, PCBP1, PCBP2, PECAM1, PHB2, PIH1D1, PLIN3, PRKCZ, PSMG1, PTEN, PTGER3, PTPRA, PTPRB, PTPRC, RAB10, RAB5C, RAC1, RAE1, RIN3, RNF4, SERPINH1, SIGLEC7, SLC15A4, SNRPB, SOD1, SPN, STUB1, SUSD2, TALDO1, TFAP2A, TNF, TYW3, U2AF2, UBE2N, UMOD, UQCRFS1, USP4, VASN, VCAM1, VIPR2, YWHAZ, ZDHHC5

Column: Table8.xlsx-Table_S8C-Supplementary_Table_S8C_Table_S3_from_Modena_et_al_2016_PMID_26990570_Includes_IFTA_Inflammation_biopsies_compared_with_normal_controls_score_is_log_FC
Genes (1315): ABCB6, ABCC1, ABCC10, ABTB3, ACAN, ACAP2, ACBD3, ACKR1, ACOT11, ACOT12, ACOT6, ACOT9, ACSBG2, ACSL5, ACTB, ACTG1, ACTN1, ACTN3, ACTR2, ACTR3, ADA2, ADAM17, ADCY7, ADGRD2, ADGRV1, ADRB1, ADSS1, ADTRP, AFM, AFP, AGL, AGXT, AHR, AIDA, AIF1, AIG1, AIM2, AIMP2, AKAP12, AKAP13, AKNA, ALAD, ALDH9A1, AMDHD1, AMT, ANAPC13, ANAPC15, ANK1, ANKDD1A, ANKEF1, ANKHD1-EIF4EBP3, ANKRD11, ANKRD12, ANKRD13A, ANKRD46, ANKRD9, ANO5, ANP32B, ANXA11, ANXA13, ANXA2, ANXA2R, ANXA9, APBB1IP, APLN, APOBEC3G, APOC2, APOC3, APOH, APOL1, APOL3, ARAP3, ARFGAP3, ARHGAP15, ARHGAP25, ARHGAP26, ARHGAP30, ARHGAP45, ARHGAP9, ARHGDIB, ARID4B, ARL4C, ARPC2, ARRB1, ARRDC2, AS3MT, ASB12, ASB9, ATG16L2, ATL3, ATOX1, ATP2A1, ATP2B1, ATP2B4, ATP5MC3, ATP5ME, ATP5MJ, ATP5PF, ATP5PO, ATP6V1F, ATP6V1G3, ATP8B2, ATPAF1, ATPAF2, ATRX, ATXN1, ATXN7, ATXN7L1, AURKAIP1, AXL, B2M, B3GALT4, B9D1, BATF, BAZ1A, BCL2L10, BCL6, BCLAF1, BDH2, BICD1, BICRAL, BIN2, BIRC3, BLOC1S1, BLOC1S5, BLOC1S6, BMPR2, BPI, BRD10, BRD2, BRD3, BRPF1, BSND, BTBD10, BTBD7, BTG1, BTG2, BTN2A1, BTN3A1, BTN3A2, BTN3A3, BZW1, C11orf71, C14orf132, C15orf61, C16orf54, C17orf75, C19orf18, C1QB, C1QC, C1QTNF12, C1RL, C1orf162, C1orf198, C1orf50, C1orf56, C1orf74, C2CD2, C3, C3orf18, C6orf132, CA10, CABP1, CACNA1S, CACNB2, CALHM6, CALML3, CAMK1D, CAMK2A, CAMK2B, CAP1, CAPZA1, CARD16, CARD9, CASP1, CASP8, CAST, CAV3, CBFB, CBL, CBLB, CBLN3, CBR4, CBX4, CBX6, CC2D2A, CCDC134, CCDC142, CCDC150, CCDC50, CCDC51, CCL23, CCL4, CCL5, CCN2, CCND2, CCNL2, CCR2, CCR5, CCSAP, CD163, CD1D, CD2, CD247, CD33, CD3G, CD47, CD48, CD52, CD53, CD55, CD69, CD74, CD81, CD86, CD8A, CD93, CDC25B, CDC37, CDC42SE1, CDH9, CDK20, CDK5RAP3, CDK9, CEL, CELF2, CEMIP2, CFAP418, CFAP57, CFLAR, CHAC1, CHCHD7, CHD4, CHSY1, CIITA, CISD3, CKAP4, CLCN4, CLEC12A, CLEC4E, CLIC2, CLIP1, CLNK, CLU, CMC1, CMTM3, CMTM6, CMTM7, CNOT1, CNTRL, COA5, COL18A1, COL4A1, COL4A2, COMMD1, COMMD9, COQ10A, COQ5, COQ8A, CORO1A, CORT, COX14, COX20, COX5B, COX6B1, COX7A2, COX8A, COXFA4, CP, CPA3, CPEB3, CPNE4, CPNE6, CPNE8, CRABP1, CRACR2A, CRELD2, CRIP3, CRISP2, CRISPLD2, CRLF3, CRTAM, CRYBB3, CSF1R, CSF2RB, CSGALNACT1, CSGALNACT2, CSMD1, CST7, CTSH, CTSO, CTSS, CUTA, CXCL16, CXCR4, CYB5R1, CYBB, CYLD, CYP17A1, CYP1B1, CYP39A1, CYP3A4, CYP46A1, CYP4F11, CYTH1, CYTIP, DAPP1, DBF4, DCK, DCLRE1C, DCTN3, DCUN1D5, DDAH1, DDB2, DDHD1, DDX21, DDX25, DDX60, DDX60L, DEGS1, DEK, DENND3, DENND5A, DEPP1, DGCR6, DGCR8, DGKB, DHDH, DHRS7C, DISC1, DLG2, DLGAP2, DMAC1, DMAC2, DMRT2, DNAJC19, DNMT1, DNMT3L, DOCK10, DOCK11, DOCK2, DOCK8, DPP7, DSE, DTX3L, DUSP22, DUSP4, DUSP6, DUSP7, DYNC1LI2, DYNLRB1, ECSIT, EDN1, EEF1A2, EFEMP1, EGF, EHBP1L1, EHD2, EIF2AK3, EIF4A1, EIF4G1, ELF1, ELF4, ELK4, ELMOD1, EMB, ENDOG, ENOSF1, ENTPD5, EOMES, EP400, EPHA2, EPHX1, EPM2A, EPSTI1, ERLEC1, ESRRB, ESYT1, ETFRF1, ETS1, ETS2, ETV2, ETV6, EVA1C, EVI2A, EVI2B, EVL, F11, F7, FABP3, FAF2, FAM111A, FAM131C, FAM162A, FAM184A, FAM186A, FAM229B, FAR2, FBLIM1, FBN3, FBXL5, FBXO41, FBXW7, FCGR2B, FCN1, FCN3, FDX2, FERMT3, FGF9, FGL2, FHDC1, FHIT, FIS1, FITM1, FKBP11, FLG2, FLII, FLVCR1, FMO4, FNBP1, FNDC3B, FOLR3, FOXD1, FOXJ2, FOXO1, FOXO3, FOXO4, FPR1, FPR3, FREM1, FRMD7, FSD2, FST, FUT4, FUT5, FXYD5, FYB1, FZD2, GABRA2, GABRB1, GAD1, GALNT10, GAMT, GARIN5A, GARRE1, GAS2, GATA6, GBE1, GBP1, GBP2, GBP5, GCAT, GCDH, GCGR, GCM1, GDPD3, GEMIN6, GFI1, GFOD1, GGACT, GGCT, GIMAP1, GIMAP2, GIMAP4, GIMAP5, GIMAP6, GIT2, GLRX5, GLT1D1, GNA12, GNA13, GNAQ, GNB1, GNL3, GOLGA3, GOLGA6L4, GOLGA8A, GON4L, GOPC, GP2, GPATCH8, GPC5, GPCPD1, GPR161, GPR171, GPR183, GPR34, GPR65, GPRASP2, GPRASP3, GPRIN3, GRAP, GRIA3, GRIP2, GRM1, GSTA3, GSTM3, GTF2E2, GZMA, GZMK, H2AB1, H3-3B, HACD4, HBG1, HCK, HCLS1, HCST, HDAC9, HEATR1, HECA, HERPUD2, HEXIM2, HIGD2A, HINT2, HLA-A, HLA-B, HLA-C, HLA-DMA, HLA-DMB, HLA-DPA1, HLA-DPB1, HLA-DQA1, HLA-DQB1, HLA-DRA, HLA-DRB1, HLA-E, HLA-F, HLA-G, HMGN4, HMGXB4, HMX2, HNRNPR, HOMER2, HOOK2, HPS5, HS6ST2, HS6ST3, HSD11B1, HSD17B14, HSD3B2, HSFY1, HSP90B1, HSPA6, HSPB9, HSPBAP1, HVCN1, IDH1, IDI2, IER2, IER3IP1, IER5L, IFI27, IFI44L, IFITM1, IFITM3, IFNAR2, IFNGR1, IFT46, IGDCC3, IGF2BP1, IGSF5, IGSF6, IKZF1, IL10RA, IL15RA, IL16, IL17RA, IL1R1, IL27RA, IL2RB, IL3RA, IL4I1, IL4R, IL6ST, IL7R, IMPDH1, INAFM1, INPP4A, INPP5D, INSC, INTS8, IQGAP1, IQSEC3, IRAK3, IRF1, IRF2, IRF8, ISG20, ISOC2, ITGA9, ITGAL, ITGAM, ITGB1BP2, ITGB2, ITPR3, JAG1, JAK3, JAML, JOSD1, JSRP1, JUN, JUNB, KANSL1, KATNAL1, KBTBD12, KCNA3, KCNE1, KCNJ13, KCNJ2, KCNJ3, KCNK10, KCNT2, KCTD12, KGD4, KHNYN, KIAA0513, KIAA0930, KLC1, KLF11, KLF3, KLF4, KLF6, KLF7, KLF8, KLHL34, KLHL40, KLK1, KLRC1, KLRC3, KLRD1, KLRK1, KMT2A, KMT2C, KNTC1, KPNB1, KRT79, KYAT1, LAMC1, LAMTOR5, LAPTM5, LARP6, LASP1, LAT2, LATS2, LBH, LCE1B, LCK, LCP1, LCP2, LDHD, LDLRAD3, LGALS9, LGSN, LHX6, LILRB1, LILRB2, LIX1L, LMOD1, LNP1, LOC730098, LPAR1, LPAR5, LRGUK, LRMDA, LRRC10B, LRRC32, LRRC43, LRRIQ3, LRRK1, LRRTM1, LSMEM1, LTN1, LY75, LY86, LYN, LYPLA2, LYRM1, LYRM9, LYSMD2, LYST, MACO1, MAEL, MAFB, MAFF, MAN2C1, MAP3K6, MAP3K8, MAPDA, MARCKS, MARCKSL1, MAST4, MBP, MCAM, MCL1, MCMBP, MCUB, MDFIC, MDH1B, MDM4, MDP1, MED13, MEST, METTL6, MEX3C, MGAT1, MGST2, MICOS13, MIDEAS, MLKL, MLXIP, MMAB, MMD, MMP7, MNAT1, MOCS2, MORN4, MPC1, MPLKIP, MPPED2, MPZL1, MR1, MRO, MRPL14, MRPL21, MRPL23, MRPL27, MRPL34, MRPL40, MRPL41, MRPL48, MRPL54, MRPL57, MRPL58, MRPS12, MRPS15, MRPS18B, MRPS18C, MRPS22, MRPS24, MRPS26, MRPS33, MRPS34, MS4A6A, MS4A7, MSH3, MT3, MTF1, MTFR1L, MTHFD1L, MTHFD2, MTX1, MUC5AC, MX2, MYC, MYCBP2, MYD88, MYH3, MYH6, MYH8, MYH9, MYL3, MYL5, MYL6B, MYLK, MYLK2, MYLK4, MYO18B, MYO1C, MYO1F, MYO1G, MYOF, MYOM2, NAA38, NAGK, NALF1, NAP1L1, NBL1, NBPF12, NCF1, NCF2, NCK2, NCKAP1L, NDE1, NDEL1, NDUFA1, NDUFA13, NDUFA2, NDUFA3, NDUFA5, NDUFA7, NDUFA8, NDUFA9, NDUFAB1, NDUFAF3, NDUFAF6, NDUFB10, NDUFB11, NDUFB3, NDUFB8, NDUFB9, NDUFC1, NDUFS3, NDUFS6, NDUFS8, NECAB2, NELL1, NES, NEURL2, NFAM1, NFATC2, NFATC2IP, NFKB1, NFKBIA, NFKBIZ, NFU1, NGLY1, NHSL1, NKAPL, NKG7, NLRC3, NLRC5, NLRP1, NMNAT3, NNMT, NOD1, NOL8, NOP16, NOTCH2, NPC1, NPDC1, NR1I3, NRBP2, NRP1, NRROS, NTPCR, NUDT16L1, NUFIP2, NUP50, NUP85, OBSCN, OGG1, OGT, OLIG1, OPCML, OSBPL6, OSCP1, OTOGL, OXCT1, OXT, P2RY10, PABPC1, PADI2, PAG1, PALD1, PALLD, PALM2AKAP2, PALS1, PARP12, PARP14, PARP8, PARP9, PARS2, PCDHGA11, PCP2, PDE4B, PEA15, PECAM1, PEX11G, PFKM, PGAM2, PGM1, PGRMC2, PHB1, PHKA1, PHLDA2, PHOX2A, PIAS1, PIEZO1, PIGP, PIN4, PITPNB, PKIG, PLA2G4C, PLAC8, PLCD4, PLCL1, PLEK, PLEKHA5, PLEKHF1, PLEKHO1, PLEKHO2, PLP2, PLPP4, PLPPR1, PLSCR1, PLSCR3, PM20D1, PMEPA1, PML, PMPCB, PNMA2, PNPLA1, PNPLA3, POFUT1, POFUT4, POLD2, POLR1C, POLR2I, POLR3B, PPBP, PPIG, PPM1E, PPM1L, PPP1R18, PPP1R36, PPP2R5E, PPP4R1, PPRC1, PRDX4, PREX1, PRF1, PRKCB, PRKCH, PRKD3, PRKX, PRMT2, PRSS2, PRXL2A, PRXL2C, PSMB10, PSMB5, PSMB8, PSMB9, PSPH, PTPN2, PTPRC, PVALB, PXDN, PXDNL, PYCARD, QRSL1, R3HCC1, RAB31, RAB40B, RABGAP1L, RABGGTB, RAC2, RALYL, RAP1B, RAPGEF5, RARB, RASA1, RASA2, RASA3, RASD1, RASSF2, RASSF5, RAVER2, RBBP8NL, RBL2, RBM20, RBM25, RBM27, RBMS1, RCAN3, RCC2, REG1A, RELL1, RENBP, RESF1, RFTN1, RGS18, RGS19, RGS9BP, RHOG, RIGI, RIPOR2, RMDN1, RMND5A, RNASE6, RNASEL, RNF125, RNF145, RNF213, RNLS, RO60, ROGDI, RPA3, RPL31, RPL39L, RPRM, RPS6KA6, RPUSD3, RRBP1, RSKR, RTKN, RTN1, RYR1, S1PR1, SAMD9L, SAMHD1, SAMM50, SASH1, SASH3, SAT2, SAXO4, SCAF11, SCARA3, SCNN1B, SCUBE1, SDHB, SEL1L3, SELE, SELENOP, SELL, SELP, SERINC3, SERPINA3, SERPINA6, SERPING1, SERTAD2, SETD3, SFMBT2, SFRP1, SFTPB, SFXN1, SGCA, SH2B3, SH2D3C, SH3BP5, SHOC1, SIRT4, SIRT5, SKIDA1, SLA, SLAMF7, SLC11A1, SLC12A6, SLC15A2, SLC15A4, SLC1A3, SLC20A1, SLC22A1, SLC22A13, SLC23A3, SLC25A26, SLC25A30, SLC25A37, SLC26A2, SLC26A9, SLC27A3, SLC27A5, SLC2A12, SLC2A6, SLC30A8, SLC34A1, SLC34A3, SLC38A2, SLC4A7, SLC4A9, SLC51A, SLC6A11, SLC6A19, SLC71A2, SLC7A8, SLC9B2, SLCO3A1, SLF1, SLFN11, SLIRP, SLIT3, SLPI, SMC5, SMCHD1, SMCO1, SMPDL3A, SMTNL1, SMUG1, SMYD1, SNCG, SNRNP25, SNTA1, SNX12, SNX6, SNX9, SON, SP110, SPAG16, SPATA16, SPATA24, SPATA4, SPATS2, SPEN, SPESP1, SPMIP4, SPON2, SPRR2G, SPRY1, SPRYD4, SQOR, SRARP, SRGAP2, SRGN, SRPK3, SRRD, SRRM1, SRSF2, SSBP4, SSH1, STAT3, STAT4, STAT6, STAU1, STC2, STIM2, STK10, STK17B, STOML2, STRA6, STRIP1, STT3A, STUM, STX2, STXBP1, SUCLA2, SUCLG1, SUCO, SULT1B1, SUMO1, SURF2, SUSD4, SWI5, SYK, SYNE4, SYPL2, SYT11, TACC1, TAL2, TAOK1, TAP1, TBATA, TBC1D8, TCEA2, TCEA3, TCEAL2, TCF15, TCF25, TCIRG1, TECRL, TEP1, TES, TESMIN, TF, TGFBR1, TGFBR2, THAP12, THBD, THEM4, THEM6, THEMIS, THEMIS2, THNSL2, THRB, THSD7B, TIMCC, TIMM10, TIMM13, TIMM21, TIMM8B, TIMP1, TIMP2, TIMP3, TLR2, TLR7, TLR8, TM4SF5, TM7SF3, TMEM123, TMEM126A, TMEM132E, TMEM14A, TMEM177, TMEM181, TMEM182, TMEM207, TMEM256, TMEM38A, TMEM43, TMEM47, TMEM50A, TMEM71, TMEM87B, TMSB10, TNFAIP2, TNFAIP3, TNFRSF1A, TNFRSF1B, TNFSF13B, TNNI3K, TNNT2, TNRC6B, TOMM22, TP73, TPCN1, TPI1, TRAPPC5, TRIM10, TRIM11, TRIM22, TRIM27, TRIM38, TRIM50, TRIM55, TRIM56, TRIM63, TRIM7, TRPC7, TRPM6, TRPT1, TSPAN12, TSPAN33, TSPAN5, TTBK1, TTC1, TTC21B, TTLL6, TTLL7, TUBA1B, TUBA1C, TUBB, TUSC2, TUT7, TXNIP, TYMP, TYROBP, TYRP1, UBA6, UBE2J1, UBE2L6, UBE2QL1, UGCG, UGT1A10, UIMC1, UNC45B, UNC93A, UQCC3, UQCR10, UQCR11, UQCRB, UQCRQ, UROS, USE1, USO1, USP1, USP30, USP4, UTP6, VASP, VAV1, VCAM1, VHL, VKORC1L1, VOPP1, VSIG4, VWF, WAS, WASF2, WASHC4, WBP1L, WDFY1, WLS, WNT5A, WWC3, WWTR1, XAF1, XCL1, XPO6, XRN1, YWHAB, YWHAH, YWHAZ, ZBTB2, ZBTB38, ZBTB4, ZBTB40, ZBTB7C, ZBTB8A, ZC3H4, ZC3HAV1, ZCCHC2, ZDHHC11, ZDHHC16, ZDHHC4, ZFP2, ZFP36, ZFP36L1, ZNF136, ZNF217, ZNF266, ZNF33B, ZNF430, ZNF512, ZNF556, ZNF559, ZNF562, ZNF600, ZNF688, ZNF791, ZNF875, ZNFX1, ZNHIT1, ZRSR2, ZSCAN31, ZSWIM6, ZYG11A

Column: Table12.xlsx-Table_S12C-Supplementary_Table_S12C_Table_S1_from_Rhone_et_al_2021_PMID_34063776_Differentially_expressed_genes_between_CNIT_and_Normal_samples_FDR_5_FC_1_5_score_is_FC
Genes (1412): AAK1, AASS, ABAT, ABCA1, ABCC6, ABCG2, ABHD10, ABHD14A, ABHD18, ABHD2, ABHD5, ABLIM3, ABO, ACAA2, ACADM, ACADVL, ACAT1, ACE2, ACOT1, ACOT13, ACOX1, ACTA2, ACTB, ACTG1, ACY1, ADAM17, ADAM28, ADGRE2, ADH5, ADH6, ADIRF, ADSL, AFF1, AFG3L2, AFTPH, AGFG1, AGO4, AHCY, AIMP2, AKAP1, AKR1A1, AKR1C2, AKR1C3, AKR7A2, AKR7A3, ALDH1A1, ALDH1L1, ALDH2, ALDH3A2, ALDH4A1, ALDH6A1, ALDH9A1, ALDOB, ALG8, ALOX15B, AMY1A, ANAPC5, ANGEL2, ANKRD26, ANKRD27, ANKRD36B, ANKRD49, ANKRD6, ANP32A, AP1M2, AP3D1, AP3S2, APC, APEH, APLP2, APOC1, APOE, APOL2, APOM, APP, APPBP2, APRT, AQP1, AQP2, ARF1, ARHGAP12, ARIH1, ARIH2, ARMC8, ARMCX5, ARPC2, ARPC4, ARSD, ASB13, ASCC3, ASF1A, ASNSD1, ATG12, ATG3, ATG7, ATN1, ATOX1, ATP10A, ATP5F1A, ATP5F1B, ATP5F1C, ATP5F1D, ATP5MC1, ATP5MC2, ATP5MC3, ATP5MF, ATP5MG, ATP5MJ, ATP5PD, ATP5PF, ATP5PO, ATP6V0B, ATP6V0E1, ATP6V0E2, ATP6V1A, ATP6V1B2, ATP6V1D, ATP6V1F, ATP6V1H, ATP9A, ATRAID, ATXN7, AURKAIP1, AVPR2, B4GALT4, BABAM1, BACE2, BAD, BAG1, BAG5, BANF1, BAP1, BAX, BAZ2B, BCAP31, BCLAF1, BCOR, BDH2, BEST1, BEX4, BIN2, BLVRA, BMP2K, BNIP2, BNIP3, BPTF, BRD1, BRWD1, BSCL2, BSG, BTAF1, BTBD2, BTD, BTN3A3, BUB1, BUB3, C10orf88, C1GALT1, C1QBP, C1RL, C1orf115, C4orf46, C5AR1, CA12, CA2, CACNA1D, CALD1, CALM2, CALU, CAMKK2, CAMSAP2, CAP1, CARF, CASD1, CASP4, CAT, CBLL1, CC2D1A, CCNA2, CCNK, CCNL1, CCNT2, CCRL2, CCT6B, CCT8, CCZ1B, CD160, CD163, CD164, CD34, CD40, CD47, CD58, CD59, CD63, CD83, CDADC1, CDC42, CDC42BPA, CDC42EP3, CDH16, CDK12, CDK13, CDK17, CDK4, CDKN2AIP, CDV3, CEBPD, CELSR2, CEP104, CEP162, CEP295, CEP43, CEP57, CFAP44, CFDP1, CHCHD2, CHD7, CHD9, CHORDC1, CHST11, CHST3, CIAO2B, CIITA, CIRSR, CISD1, CITED2, CLCC1, CLDN10, CLEC1A, CLEC5A, CLIC4, CLPTM1, CLTB, CMKLR1, CNNM3, CNP, CNPY2, COA3, COL6A1, COL6A2, COMMD4, COPA, COPE, COX17, COX4I1, COX5A, COX5B, COX6A1, COX6B1, COX6C, COX7A2, COX7B, COX7C, COX8A, COXFA4, CPD, CPPED1, CPQ, CPSF6, CPSF7, CPT1A, CPT2, CREB3, CREBZF, CRYL1, CSE1L, CSF1, CSGALNACT2, CSNK1A1, CST3, CTDSP2, CTDSPL, CTSB, CTTN, CUBN, CUL3, CUL4B, CUTA, CX3CL1, CXCL8, CYB561, CYB5A, CYBA, CYC1, CYLD, CYP1A2, CYP51A1, CYRIB, CYSLTR1, DAD1, DALRD3, DAP, DAZAP2, DCAF11, DCAKD, DCLRE1C, DCN, DCTN1, DCTN3, DCXR, DDOST, DDT, DEFB1, DENND1C, DENND3, DERA, DEXI, DGCR6, DGKA, DGKE, DHRS1, DHRS4, DHTKD1, DIAPH1, DIPK2B, DLGAP4, DMTF1, DMXL2, DNAAF1, DNAJA3, DNAJB6, DNAJC11, DNAJC15, DNAJC2, DNAJC6, DNASE1, DNM1, DNM2, DNMT3B, DNPEP, DNPH1, DOCK10, DPEP2, DPF2, DPM3, DPY19L1, DST, DTNB, DUSP3, DUSP6, DVL3, DYNC1LI1, EBP, ECH1, ECHS1, ECI1, ECI2, EDF1, EEF1D, EEF1G, EHD1, EHD2, EI24, EIF3B, EIF3C, EIF3K, EIF5, EIF5A, ELAC1, ELAC2, ELF2, ELK1, ELK4, ELOB, ELP6, EMC3, ENDOD1, ENDOG, ENG, ENO1, EPB41, EPB41L2, EPHX1, EPM2AIP1, ERBB2, ERCC1, ERG28, ERGIC3, ERICH1, ERN1, ESD, ESRRG, ETFA, ETFB, ETNK1, EWSR1, EXO5, EZH1, EZR, F7, FAM111A, FAM120A, FAM149A, FAM168B, FAM86B1, FAS, FAU, FBXL18, FBXO11, FBXO17, FBXW2, FBXW4, FCER2, FDX1, FECH, FGFR1, FGR, FH, FIBP, FIP1L1, FIS1, FKBP1A, FKBP5, FKBP8, FLCN, FLNB, FLT3LG, FMO5, FOLR1, FOSL1, FPGT, FRMD4B, FRY, FUBP1, FUT4, FXYD2, FXYD3, FZD1, FZD5, GABARAP, GABBR1, GABRE, GALK1, GAMT, GAPDH, GAREM1, GATAD1, GATD3, GATM, GCAT, GCHFR, GCNT1, GFM1, GFPT1, GGCX, GHITM, GIT2, GJB1, GLE1, GLT8D1, GLUD1, GLUD2, GLYR1, GM2A, GMFB, GMIP, GNA11, GNAO1, GNB5, GNS, GOLGA8A, GOSR2, GPAA1, GPATCH2, GPC3, GPHN, GPI, GPR137, GPR52, GPR75, GPRC5B, GRB10, GRB7, GRHPR, GRK6, GRPEL1, GSAP, GSK3A, GSN, GSTM4, GSTO1, GUK1, H1-2, H2AC7, H2AZ1, H3-3A, H3C1, H3C3, H4C5, HACL2, HADH, HADHA, HAO2, HBS1L, HCN4, HECTD3, HEMK1, HERC4, HIC2, HIF3A, HIGD2A, HINT1, HIP1, HLF, HMG20B, HNRNPA2B1, HNRNPA3, HNRNPD, HNRNPDL, HNRNPH1, HNRNPH3, HNRNPL, HNRNPM, HOXC4, HOXD3, HOXD4, HPN, HSD17B10, HSP90B1, HSPA1L, HSPA6, HSPA8, HSPD1, HSPG2, HUWE1, HYI, IDH3B, IDS, IFIH1, IFRD2, IFT20, IFT27, IGFBP5, IGFBP7, IKBKB, IKZF1, IKZF2, IKZF5, IL13RA1, IL2RA, IL4R, IL6ST, ILF2, ILF3, IMPA2, IMPDH2, INPP4A, INSR, INTS3, IRAK3, IRF2, ITFG1, ITGAE, ITIH5, ITPR1, IVD, JAK2, JTB, JUND, KAT6B, KAZN, KBTBD4, KCNC3, KCND3, KCTD13, KDELR1, KDELR2, KDM4C, KDM6B, KDSR, KHDRBS1, KIF1A, KIF21B, KIF2A, KIR2DL4, KIR2DS2, KIR3DL1, KLHDC10, KLHDC2, KLHL22, KLHL7, KLRD1, KNTC1, KPNA2, KPNB1, KRT19, KRT7, KRT75, KTN1, KYNU, L3MBTL1, LAMA4, LAMP1, LAMP2, LAMTOR5, LARGE1, LARP4, LARP4B, LCOR, LDHB, LETM1, LGALS1, LGALS3BP, LIG4, LILRB2, LINS1, LMBRD1, LPAR1, LPCAT3, LPIN2, LPP, LRCH1, LRPPRC, LRRC1, LRRC37A3, LRRC41, LRRFIP1, LRRN2, LSM14A, LSM4, LSS, LST1, LTBP3, LTBP4, LUZP1, MACF1, MAGED1, MAGED2, MAGIX, MAL, MALT1, MAN2B2, MAP1A, MAP1B, MAP1LC3B, MAP2K2, MAP2K5, MAP3K12, MAP4K3, MAP4K5, MAPK1, MAPT, MAVS, MAX, MAZ, MBD2, MBD4, MBP, MBTPS1, MCM3AP, MDH1, MDH2, MDM2, MDM4, MED14, MED25, MEF2A, MEIS1, MEPCE, METTL13, METTL2A, METTL5, MEX3D, MFAP1, MFAP3, MFN1, MGST2, MGST3, MIA2, MICAL2, MIF, MIPEP, MIS18BP1, MKKS, MMP19, MMUT, MNT, MOB4, MON2, MPC2, MPDU1, MPP1, MPZ, MRM3, MRPL13, MRPL15, MRPL33, MRPL34, MRPL46, MRPL48, MRPS11, MRPS12, MRPS16, MRPS17, MRPS18A, MRPS18B, MRPS2, MRPS28, MRPS33, MRPS35, MRS2, MSRB1, MSRB2, MT1F, MT1HL1, MTCH2, MTCP1, MTDH, MTERF1, MTF2, MTHFD2L, MUC5B, MYC, MYCBP, MYG1, MYOF, MZT2B, N4BP2L1, N4BP2L2, NAA15, NAAA, NAB1, NAGLU, NAMPT, NAP1L4, NAT8, NBR1, NCOA3, NCOA6, NDUFA1, NDUFA13, NDUFA2, NDUFA7, NDUFA8, NDUFA9, NDUFAB1, NDUFAF1, NDUFAF3, NDUFB2, NDUFB3, NDUFB4, NDUFB6, NDUFB8, NDUFC1, NDUFC2, NDUFS1, NDUFS2, NDUFS3, NDUFS4, NDUFS7, NDUFS8, NDUFV2, NEBL, NEDD4L, NEK11, NEK7, NELFCD, NEU1, NF1, NFASC, NFIB, NFS1, NIPAL2, NIT2, NKTR, NME3, NME6, NNMT, NOL10, NOL3, NPAT, NPC1, NPC2, NPHP4, NPTXR, NR1D1, NR2C1, NR2F1, NR3C2, NRP1, NRXN3, NTAN1, NUCB1, NUCKS1, NUDT21, NUMA1, NUP160, NUP50, NUP62CL, OAZ1, ODC1, OGFOD1, OGT, OPRPN, OPTN, ORC2, OSBP, OTUD4, OTULINL, P2RX4, P4HA2, P4HB, PACC1, PACSIN2, PAK2, PALLD, PALM2AKAP2, PATZ1, PAWR, PBX1, PCBP2, PCCA, PCCB, PCDHGA8, PCF11, PCIF1, PCMTD2, PCSK1N, PDAP1, PDCD2, PDCD6, PDE12, PDE1A, PDHB, PDK2, PDLIM2, PDLIM5, PDS5A, PDXK, PEBP1, PER3, PEX11B, PGAM1, PGD, PGK1, PGLS, PGRMC1, PHB1, PHC3, PHF3, PHF8, PHIP, PI4K2A, PIAS2, PIGA, PIH1D1, PIN4, PINK1, PITPNA, PKNOX2, PLAAT3, PLAU, PLAUR, PLCB4, PLCH1, PLEKHA2, PLEKHB2, PLGRKT, PLOD2, PLPBP, PLPP3, PLXNA1, PLXNA2, PLXNB2, PLXNC1, PMPCB, PMS1, PMVK, PNISR, PNN, PNO1, PNP, PNPLA2, POGZ, POLDIP3, POLE3, POLH, POLR3G, POMGNT1, POMP, PPA2, PPARD, PPFIA1, PPIA, PPIF, PPP1CB, PPP1R12A, PPP1R13B, PPP1R15A, PPP1R7, PPP2R1A, PPP2R1B, PPP2R5A, PPP2R5E, PPP4R3A, PPP4R3B, PPP6R3, PPWD1, PRAF2, PRDM2, PRDX1, PRDX6, PRKAB1, PRKACA, PRMT5, PRORP, PRPF8, PRPSAP2, PRR4, PRRC2C, PRSS8, PSAP, PSENEN, PSMA2, PSMA5, PSMA7, PSMB1, PSMB3, PSMB6, PSMB7, PSMD2, PSMD5, PSMD6, PSMD8, PSME3, PTCD2, PTCD3, PTEN, PTGER3, PTGER4, PTP4A1, PTPN12, PTPN18, PTPN2, PTPN21, PTPRF, PVR, PXMP2, PYGB, QKI, QPRT, R3HCC1L, RAB27A, RAB28, RAB2A, RAB3GAP2, RAB6A, RABAC1, RAD51B, RAD52, RAE1, RALGAPA1, RAPGEF3, RAPGEF5, RBBP4, RBBP6, RBFOX2, RBKS, RBM12, RBM23, RBM25, RBM26, RBM3, RBM34, RBM41, RBM5, RBPMS, RBX1, RCN3, REEP5, REPS1, RER1, RESF1, REST, RETREG2, RFX7, RGPD5, RIOK3, RIPK2, RNASE4, RNF114, RNF138, RNF7, RNH1, RNPS1, RO60, RPA2, RPA3, RPGR, RPL10, RPL11, RPL13, RPL13A, RPL14, RPL22, RPL23, RPL24, RPL27A, RPL34, RPL35, RPL35A, RPL37A, RPL38, RPL5, RPL7A, RPLP0, RPLP1, RPLP2, RPN2, RPP40, RPS10, RPS11, RPS14, RPS15, RPS16, RPS19, RPS20, RPS23, RPS27, RPS27L, RPS29, RPS3A, RPS5, RPS7, RPS9, RPSA, RRAGA, RREB1, RRM1, RSRP1, RUFY3, RUNX1, RUNX1T1, RWDD3, RXRB, RXYLT1, S100A11, S100A13, S100A6, SAMD9, SAMM50, SARAF, SCAF11, SCAF4, SCAMP2, SCCPDH, SCGB1D2, SCML1, SCNN1A, SCP2, SDC4, SDF4, SDHB, SDHC, SEC24D, SEC61B, SEC61G, SEC63, SEMA3A, SENP6, SENP7, SEPHS2, SERP1, SERPINB1, SETD2, SF1, SF3A2, SF3B5, SFPQ, SFRP1, SFTPB, SGSH, SHMT2, SHQ1, SIGMAR1, SIKE1, SIVA1, SIX3, SKAP2, SKIC8, SKIL, SLC15A2, SLC16A3, SLC16A6, SLC1A3, SLC22A6, SLC25A11, SLC25A3, SLC25A5, SLC29A1, SLC2A5, SLC35A2, SLC35F5, SLC35H1, SLC37A4, SLC38A10, SLC39A6, SLC39A8, SLC44A1, SLC44A4, SLC61A1, SLC67A1, SLC75A1, SLC7A1, SLC7A6, SLCO2B1, SLF2, SLIRP, SMAD1, SMAD4, SMCHD1, SMN1, SMPD1, SMURF1, SNAPC3, SNF8, SNRK, SNRPB, SNRPF, SNRPN, SNTB2, SNU13, SNX17, SNX19, SNX2, SNX24, SNX3, SOAT1, SOD1, SOD2, SORBS2, SOSTDC1, SOX4, SP110, SP2, SPAG1, SPART, SPCS1, SPG21, SPHK2, SPICE1, SPINT2, SPN, SPTAN1, SPTBN1, SPTLC3, SRPRB, SRSF1, SRSF10, SRSF9, SS18, SSR4, SSX2, ST8SIA4, STAG1, STAMBPL1, STARD7, STAU1, STK16, STK24, STK38L, STOM, STT3A, STUB1, STX16, SUCLG1, SULT1C2, SUMO3, SUPT20H, SUPT7L, SURF1, SYPL1, TACO1, TAF1D, TAF4, TAF6L, TAGLN2, TALDO1, TAOK2, TARP, TAS2R13, TASOR, TAX1BP1, TAX1BP3, TBC1D1, TBC1D13, TBC1D2B, TBC1D3, TBK1, TBX2, TCERG1, TCF7L2, TCN2, TCTN3, TDG, TECR, TERF1, TESPA1, TET3, TEX261, TFAM, TFAP2A, TFPI, TGFB1, THBD, THBS1, THOC1, THOC2, THOC5, TIA1, TIAL1, TIMM10, TIMM13, TIMM8A, TKFC, TLE3, TLR4, TLR6, TM4SF1, TM7SF2, TM9SF1, TM9SF2, TM9SF4, TMBIM6, TMCO1, TMED10, TMEM144, TMEM147, TMEM14B, TMEM176A, TMEM176B, TMEM208, TMEM212, TMEM258, TMEM259, TMEM38B, TMEM39A, TMEM59, TMEM94, TMF1, TMPO, TMX4, TNFRSF25, TNPO1, TNS1, TOLLIP, TPI1, TPP1, TPP2, TPR, TRAF3IP2, TRAP1, TRAPPC10, TRAPPC2L, TRAPPC3, TRAPPC6A, TRIM14, TRIM38, TRIO, TRPC1, TSC22D2, TSEN34, TSFM, TSG101, TSN, TSPAN31, TSPAN4, TSPO, TST, TTC3, TTC39A, TTI1, TTLL5, TUBA1B, TUBA1C, TUBB, TUBB6, TUFM, TUSC2, TXN, TYRP1, TYW2, U2AF2, U2SURP, UBA52, UBA6, UBB, UBE2B, UBE2D2, UBE2J1, UBE2K, UBE2L3, UBE2N, UBE3A, UBE3B, UBL5, UBXN6, UCHL5, UFL1, ULK2, UPF3A, UQCR10, UQCR11, UQCRC1, UQCRC2, UQCRFS1, UQCRQ, URI1, UROD, USP11, USP22, USP33, USP34, USPL1, UXT, VAPA, VAV3, VDAC2, VIL1, VIPR1, VPS28, WBP2, WDR13, WDR83OS, WHRN, WIPF2, WSB1, WTAP, WWOX, WWTR1, XRCC2, XRCC5, XRCC6, YES1, YIF1A, YLPM1, YTHDC1, YTHDC2, YWHAE, ZBED4, ZBTB35, ZBTB7A, ZC3H13, ZC3H7A, ZC3HAV1, ZCCHC2, ZDHHC11, ZDHHC17, ZDHHC4, ZEB1, ZER1, ZFAND1, ZFX, ZFYVE26, ZMPSTE24, ZMYM4, ZMYM5, ZMYM6, ZMYND8, ZNF117, ZNF124, ZNF141, ZNF146, ZNF155, ZNF195, ZNF20, ZNF202, ZNF208, ZNF222, ZNF224, ZNF23, ZNF235, ZNF236, ZNF248, ZNF253, ZNF254, ZNF273, ZNF280D, ZNF281, ZNF302, ZNF304, ZNF334, ZNF337, ZNF345, ZNF350, ZNF37A, ZNF41, ZNF43, ZNF430, ZNF440, ZNF442, ZNF443, ZNF471, ZNF480, ZNF484, ZNF493, ZNF550, ZNF551, ZNF557, ZNF589, ZNF675, ZNF682, ZNF692, ZNF771, ZNF814, ZNF83, ZNF85, ZNF91, ZNF93, ZSCAN12, ZSCAN32
